Gene lists read by software from the paper's tables and supplementary files (Rummagene). Names were converted to human gene symbols, whatever the organism studied; row order is not kept.

Genes (830): AARD ABCD3 ABCG1 ABCG2 ABHD17B ABHD17C ABHD18 ABHD3 ABI2 ABO ABTB3 ACAD8 ACAD9 ACAT2 ACBD4 ACCS ACKR2 ACOT7 ACOX2 ACP2 ACRV1 ACSL3 ACSM3 ACSS1 ACSS2 ACTN3 ACTR5 ACVR1B ADAM11 ADAM12 ADAM28 ADAM8 ADAMTS14 ADAMTS16 ADAMTS18 ADCK1 ADCY6 ADCYAP1R1 ADGRA3 ADGRB3 ADGRL1 ADGRL4 ADK ADO ADRB1 ADSS1 AEN AFAP1L1 AFAP1L2 AFDN AFF3 AGAP1 AGAP9 AGER AGFG2 AGGF1 AGL AGO1 AGPAT2 AGPAT5 AGR2 AGTPBP1 AGXT AHCYL2 AHR AIF1L AJUBA AK4 AKAP10 AKAP19 AKAP5 AKAP7 AKIRIN1 AKNAD1 ALAS1 ALCAM ALDH1A1 ALDH1L1 ALDH1L2 ALDOC ALG1 ALG10 ALKBH3 ALKBH6 ALKBH8 ALOXE3 ALS2CL ALYREF AMACR AMFR AMIGO1 AMOT AMOTL2 AMPD3 ANAPC15 ANGEL1 ANK2 ANKHD1 ANKHD1-EIF4EBP3 ANKIB1 ANKRA2 ANKRD1 ANKRD18A ANKRD18B ANKRD29 ANKRD35 ANKRD45 ANKRD46 ANKRD50 ANKRD6 ANKS1A ANLN ANO1 ANO4 ANO6 ANXA11 ANXA7 AP1B1 AP3B1 AP4M1 AP5Z1 APBA2 APEH APIP APLP1 APMAP APOA1 APOBEC3B APOM APOO APOOL APTX AQP1 AREL1 ARFGEF1 ARG2 ARHGAP11A ARHGAP11B ARHGAP18 ARHGAP19 ARHGAP29 ARHGAP42 ARHGAP45 ARHGEF1 ARHGEF26 ARHGEF39 ARHGEF9 ARID3B ARID4B ARK2N ARL14 ARL17B ARL4C ARL5B ARL6IP1 ARL9 ARMC3 ARMH4 ARNT2 ARPC1A ARPC1B ARPIN ARRB1 ARSL ARVCF ASB3 ASF1B ASIC2 ASNSD1 ASPA ASPM ASRGL1 ASTN2 ASXL3 ATAD2B ATAD5 ATAT1 ATF5 ATF7 ATG16L2 ATG2B ATG9B ATL1 ATP11A ATP1A2 ATP1B1 ATP1B2 ATP6V1B2 ATP6V1G2 ATP9A ATP9B ATRNL1 ATRX ATXN2L ATXN7L2 ATXN7L3 AUNIP AURKA AURKB AVL9 B3GALNT1 B3GALNT2 B3GALT1 B3GAT2 B3GNT5 B3GNT9 B4GALNT4 B4GALT4 B4GALT5 BAALC BACC1 BAG1 BAHCC1 BAIAP2L1 BAK1 BARD1 BAZ2B BBLN BBS4 BCAN BCHE BCKDHB BCL11A BCL2A1 BCL2L2 BCL9 BCOR BEND6 BEND7 BEX1 BHMT2 BIRC3 BIRC5 BLM BLMH BLOC1S4 BLOC1S5 BLOC1S6 BMAL2 BMERB1 BMF BMP3 BMP6 BMP7 BOC BOD1 BOD1L1 BPGM BRAP BRCA1 BRCA2 BRI3BP BRIP1 BRME1 BRPF1 BRWD3 BTBD7 BTBD9 BTD BTN2A2 BTRC BUB1 BUB1B BUD13 BYSL C11orf24 C12orf60 C15orf61 C16orf46 C17orf100 C17orf58 C17orf75 C17orf78 C18orf32 C19orf38 C1GALT1C1L C1QTNF3 C1QTNF6 C1QTNF7 C21orf91 C3orf38 C3orf52 C3orf62 C3orf70 C4orf36 C4orf46 C5 C5orf34 C6orf118 C6orf58 C7orf57 CA12 CA2 CABIN1 CABP4 CACFD1 CACHD1 CACNA1D CACNA2D3 CACNB4 CACYBP CADM1 CADPS CALB1 CALCOCO1 CAMK1 CAMK1G CAMK4 CAMSAP2 CAMTA1 CAPN5 CAPRIN2 CAPSL CARD8 CARF CASD1 CASP12 CASP8 CASZ1 CATSPERT CBFA2T2 CBLN1 CBX1 CBX2 CBX7 CC2D1B CC2D2A CCAR2 CCBE1 CCDC120 CCDC126 CCDC138 CCDC141 CCDC144A CCDC148 CCDC157 CCDC170 CCDC171 CCDC18 CCDC191 CCDC24 CCDC28B CCDC34 CCDC40 CCDC57 CCDC74A CCDC74B CCDC77 CCDC88A CCDC88C CCDC91 CCER1 CCHCR1 CCL21 CCL25 CCL28 CCNA1 CCNB1 CCNB2 CCNC CCND1 CCND2 CCNE1 CCNE2 CCNG2 CCNJ CCNJL CCP110 CCSAP CCT6B CD200 CD22 CD24 CD28 CD34 CD37 CD3D CD40 CD47 CD48 CD6 CD93 CDADC1 CDC20 CDC25C CDC42EP1 CDC42EP3 CDC45 CDC6 CDCA2 CDCA3 CDCA4 CDCA5 CDCA7 CDCA7L CDCA8 CDH10 CDH2 CDH4 CDK1 CDK2 CDK5R1 CDK6 CDK8 CDKL3 CDKN3 CDO1 CDS1 CEBPG CEBPZOS CELSR1 CENPB CENPE CENPF CENPH CENPI CENPK CENPL CENPM CENPN CENPO CENPS CENPU CEP128 CEP135 CEP250 CEP295 CEP295NL CEP41 CEP55 CEP78 CEP95 CERKL CETN2 CFAP20DC CFAP263 CFAP276 CFAP298 CFAP299 CFAP410 CFAP43 CFAP53 CFAP61 CFAP95 CFH CGN CHAF1A CHAF1B CHD1L CHD3 CHD4 CHD7 CHDH CHGA CHLSN CHM CHML CHMP2B CHMP4C CHN1 CHRAC1 CHRNA5 CHST14 CHST6 CHTF18 CIAPIN1 CIART CIB2 CIC CIDEC CIRBP CIRSR CKAP2 CKAP2L CKAP4 CKAP5 CKMT2 CKS1B CLASP2 CLCA4 CLCN2 CLCN5 CLCN7 CLDN15 CLDN3 CLHC1 CLIC6 CLMB CLPB CLPTM1 CLSPN CLSTN2 CMAS CMBL CMPK2 CMTM7 CMTM8 CNDP2 CNIH3 CNNM2 CNNM4 CNTN1 CNTRL COA1 COA6 COBL COBLL1 COL11A1 COL16A1 COL1A1 COL1A2 COL22A1 COL27A1 COL2A1 COL4A4 COL5A1 COL6A6 COL7A1 COL9A2 COL9A3 COLEC12 COMMD2 COMMD9 COPE COPRS COQ10A COQ7 COQ9 COX11 COXFA4L3 CPE CPEB1 CPM CPN2 CPNE2 CPQ CPSF1 CPVL CRABP2 CREB3L1 CREB3L4 CREB5 CREBL2 CREBZF CRISPLD1 CRLS1 CRMP1 CRTC2 CRY2 CRYM CSAD CSE1L CSF1 CSGALNACT2 CSK CSMD2 CSNK1G2 CSRP2 CST1 CSTF2 CTDSPL CTDSPL2 CTHRC1 CTNNA2 CTNS CTPS2 CTSD CTSF CTSO CTSV CTXN3 CUBN CUEDC1 CUL4B CUTC CX3CR1 CXADR CXCL1 CXCL12 CXCL6 CXCR3 CXCR4 CXCR6 CXorf38 CYB561D1 CYB5D2 CYB5R5 CYC1 CYGB CYP24A1 CYP27A1 CYP27B1 CYP2D6 CYP2J2 CYP2R1 CYP2U1 CYP3A5 CYP46A1 CYP4V2 CYTH3 CYYR1 DACH1 DACT3 DAGLB DAP DARS2 DBF4 DBN1 DBNDD1 DBT DCAF1 DCAF12L1 DCAF4 DCBLD2 DCHS2 DCK DCLRE1A DCP1B DCTPP1 DDB2 DDHD2 DDIAS DDIT4L DDR1 DDX31 DDX39A DDX56 DDX60 DEAF1 DEDD2 DEFB118 DENND5A DENND6A DENND6B DENR DEPDC1 DEPDC1B DEPDC4 DEPDC5 DESI2 DET1 DFFB DGKD DHCR24 DHCR7 DHFR DHFR2 DHRS13 DHRS7B DHX16 DHX35 DHX38 DHX58 DHX8 DIAPH3 DIDO1 DIO2 DIP2B DIPK2B DISP2 DKK3 DLAT DLG3 DLGAP5 DLL3 DLL4 DMC1 DMD DMWD DNA2 DNAAF5 DNAH1 DNAH12 DNAH6 DNAH7 DNAJB11 DNAJB9 DNAJC10 DNAJC11 DNAJC24 DNAJC25 DNAJC27 DNAJC30 DNAJC9 DNALI1 DNER DNM2 DNMT1 DNMT3B DOCK5 DOK5 DOK7 DOLK DONSON DOT1L DPAGT1 DPH2 DPP10 DPP3 DPP6 DPP7 DPT DPY19L1 DPY19L2 DPYSL3 DPYSL4 DPYSL5 DRC2 DRC8 DRGX DSEL DSP DTHD1 DTL DTNB DTYMK DUS1L DUS2 DUSP10 DUSP11 DUSP12 DUSP6 DUSP8 DVL3 DYDC2 DYRK2 E2F2 E2F3 E2F7 E2F8 E4F1 EAF2 EARS2 EBF3 EBI3 EBLN2 EBPL ECD ECI1 ECM1 ECSCR ECT2 EDN1 EDN2 EDN3 EEFSEC EEPD1 EFHB EFHC1 EFNA4 EFNB1 EFNB3 EFR3B EFS EGFL6 EGFL7 EGLN3 EHF EIF2AK2 EIF2AK4 EIF2B2 EIF2B4 ELAC1 ELFN1 ELK1 ELL3 ELMO2 ELMOD3 ELOVL4 ELOVL6 ELP4 EMC1 EMC3 EMC6 EMC8 EME2 EMILIN1 EMILIN3 EML4 EMX2 ENC1 ENO2 ENO3 ENOPH1 ENPP2 ENPP5 ENTPD2 ENTPD7 EPB41L1 EPB41L4A EPCAM EPDR1 EPG5 EPHA2 EPHA4 EPHA5 EPHA7 EPHB1 EPHB2 EPHX2 EPM2A EPN3 FIRRM FLACC1 GATD3 GPRASP3 HOATZ INTS15 JHY MAB21L4 MAPDA METTL9 MISO1 MRTFB ODAD2 PEX39 PGCKA1 PIERCE1 POU2AF2 QNG1 RHEX RIOX1 SNX2 SPATA31H1 SPMIP2 SPMIP6 STEEP1 ZNF254 ZNG1E ZNRF3
Column: 41598_2024_58065_MOESM6_ESM.xlsx-ST5_DEGs_in_vivo-Unnamed_4

Genes (868): ABITRAM ABRAXAS1 ARB2A ATOSB ATPSCKMT CASTOR1 CAVIN4 CCNQ CFAP144 CFAP91 CFAP92 CIBAR2 CILK1 CIP2A CSKMT CYRIB DELE1 DIPK1B DRC10 DRC11 EEF1AKMT2 ENTREP1 ERCC6L EREG ERH ERO1B ESCO2 ESR1 ESRRG ETAA1 ETFB ETNK2 ETNPPL ETV1 ETV3 ETV5 EVA1A EVC2 EWSR1 EXO1 EXOC4 EXOC6 EXOG EXPH5 EXT2 EXTL3 EYA2 EZH2 F11R F13A1 F2RL1 F2RL2 F5 FAAP100 FABP7 FADS2 FAM107B FAM110B FAM111B FAM120B FAM133B FAM135A FAM149A FAM149B1 FAM151B FAM162B FAM169A FAM184A FAM217B FAM219A FAM220A FAM221A FAM227A FAM229A FAM89B FAN1 FANCA FANCC FANCD2 FANCI FANCL FAR2 FASTK FAT1 FBF1 FBN2 FBRS FBXL17 FBXO11 FBXO16 FBXO31 FBXO33 FBXO38 FBXO40 FBXO41 FBXO43 FBXO44 FBXO6 FBXO8 FBXO9 FCGR2A FEM1A FEM1C FEN1 FGD4 FGF1 FGF23 FGF9 FGFBP3 FGFR3 FGFRL1 FHDC1 FHIP2B FHOD3 FIGN FIGNL1 FJX1 FKBP15 FKTN FLI1 FLII FLNC FLRT3 FLT1 FLYWCH1 FMN1 FMNL1 FMNL3 FN3KRP FNDC1 FNDC10 FNDC5 FNTA FNTB FOCAD FOLH1 FOXD2 FOXJ1 FOXJ2 FOXJ3 FOXL2NB FOXM1 FOXRED2 FRAS1 FRAT1 FREM1 FREM3 FRMD5 FRYL FSBP FSD1L FSIP1 FSIP2 FUCA1 FUT8 FXN FYB1 FZD4 FZD6 FZR1 G2E3 GAB1 GABRA3 GABRQ GABRR1 GAL3ST4 GALE GALK1 GALNT10 GALNT11 GALNT16 GALNT18 GALNT3 GALNT8 GALNTL6 GAS2L1 GAS2L3 GAS6 GAS7 GATA2 GBGT1 GBP4 GBP5 GCLC GCLM GCN1 GCNT2 GCOM1 GDA GDF7 GDNF GDPD1 GDPD3 GEN1 GFRA1 GFRA2 GGCT GGT1 GHDC GHR GIMAP5 GIMAP6 GIN1 GINS1 GINS2 GINS4 GIPC2 GJB2 GLA GLB1L GLCE GLI1 GLIS3 GLOD4 GLRB GLRX5 GLT1D1 GLT8D2 GMEB1 GMEB2 GNB2 GNG2 GNL3L GNPDA1 GOLGA6L9 GORAB GPANK1 GPAT3 GPATCH1 GPC3 GPC4 GPHA2 GPHN GPM6A GPR137C GPR171 GPR176 GPR3 GPR78 GPRASP1 GPRC5B GPSM1 GPT2 GRAMD1B GRB14 GREB1 GREM1 GREM2 GRHL2 GRIA2 GRIA4 GRID2 GRIK1 GRK6 GRM7 GRSF1 GRTP1 GSAP GSDMA GSKIP GSPT2 GSTM5 GTF2A1 GTF2H3 GTF2I GTF3C4 GTF3C5 GTPBP1 GTSE1 GUCY1A1 GUCY1A2 GUF1 GUSB GXYLT1 GXYLT2 GYG2 GYPE GZMK H1-1 H1-2 H1-3 H1-4 H2AP H2AZ2 H2BC21 H3C1 H3C2 H3C8 H4C3 HACL1 HARBI1 HAS2 HAUS1 HCN1 HDAC5 HDAC7 HDAC8 HDAC9 HDHD3 HECA HECTD4 HECW2 HEG1 HELB HELLS HEPH HERC1 HERC2 HEYL HGF HGFAC HGH1 HHAT HHIP HHIPL1 HIC1 HIGD1B HIPK1 HIRIP3 HIVEP3 HJURP HK1 HLA-DMB HLA-DPB1 HLA-DRA HLA-DRB1 HMBS HMCN1 HMG20A HMG20B HMGB2 HMGB3 HMGCR HMGN2 HMGN5 HMGXB4 HMMR HNF1B HNRNPA0 HNRNPA1L2 HNRNPL HOMEZ HOXA1 HOXA9 HOXD9 HPN HSD11B2 HSD17B14 HSDL1 HSPA4L HUS1 HVCN1 ICA1 ICE1 ICMT IDH2 IDNK IFI27L1 IFI44L IFI6 IFIH1 IFIT1 IFIT2 IFITM1 IFNAR2 IFT52 IFT57 IFT80 IGDCC4 IGF1 IGF2R IGFBP5 IGSF3 IGSF5 IGSF8 IL10RA IL12A IL17RB IL17RC IL17RD IL18R1 IL1B IL20RB IL21R IL23R IL27RA IL2RA IL32 IL33 IL3RA IL4R ILF3 INA INHBA INHBB INO80C INPP4A INPP5B INPP5E INPPL1 INSIG2 INSYN2A INTS6L INTS9 INTU IQCB1 IQCC IQCE IQGAP3 IQUB IRAG1 IRAG2 IRAK1BP1 IRAK2 IRAK3 IRF4 IRF6 IRF8 IRGQ IRS1 ISCA1 ISG20 ISG20L2 ISLR2 ISOC1 ISY1 ISYNA1 ITCH ITGA11 ITGA6 ITGA8 ITGA9 ITGB3BP ITGB6 ITIH5 ITM2A ITM2B ITPK1 ITPR2 ITPRIP ITSN2 JADE2 JAG1 JAKMIP3 JAM2 JAM3 JPH4 JUP KANSL2 KANTR KATNA1 KATNAL2 KATNIP KBTBD11 KBTBD3 KBTBD6 KCNAB1 KCNIP4 KCNJ13 KCNJ14 KCNMB4 KCTD1 KCTD20 KCTD5 KDELR3 KDM5C KEAP1 KHDC1 KHDRBS2 KHDRBS3 KIAA0232 KIAA0586 KIAA0753 KIAA0825 KIAA0930 KIAA1671 KIAA1755 KIF11 KIF13B KIF14 KIF15 KIF18A KIF18B KIF20A KIF20B KIF21A KIF22 KIF23 KIF24 KIF25 KIF2C KIF4A KIF5C KIN KIT KIZ KL KLC1 KLF13 KLF5 KLF8 KLHDC1 KLHDC4 KLHDC9 KLHL12 KLHL18 KLHL29 KLHL30 KLHL35 KLHL7 KLK1 KLK11 KLK2 KLK6 KLRB1 KLRK1 KMO KNL1 KNSTRN KNTC1 KPNA4 KPNA5 KPTN KRABD3 KRAS KRT10 KRT17 KRT19 KRT7 KRTAP1-5 KRTCAP3 KTI12 KYAT1 L1TD1 L3HYPDH L3MBTL1 L3MBTL3 LAMA1 LAMA3 LAMA4 LAMB3 LAMC2 LAPTM4B LASP1 LBH LBHD1 LCA5 LCLAT1 LCOR LDLRAD3 LEMD2 LETM2 LFNG LGALS9 LGALSL LGR4 LGSN LHFPL2 LIF LIG1 LIMCH1 LIMD2 LIN54 LMBRD2 LMF1 LMF2 LMNB1 LMNB2 LMO2 LMOD3 LOXL2 LPAR2 LPCAT2 LRATD1 LRBA LRCH1 LRCH2 LRCOL1 LRFN5 LRGUK LRIG1 LRP12 LRP8 LRRC1 LRRC17 LRRC23 LRRC40 LRRC4C LRRC59 LRRC7 LRRC8B LRRC8D LRRC9 LRRIQ1 LRRIQ3 LRRK2 LRRN3 LRRTM1 LRSAM1 LRWD1 LSAMP LSMEM2 LST1 LTBP1 LTBP2 LTN1 LUC7L LY6G5B LY6G6C LYG2 LYPLA1 LYRM1 LYRM9 LYSMD2 LYZ LZTFL1 MACF1 MACROH2A1 MAD2L1 MAD2L1BP MAGEE1 MAL2 MAN2C1 MANEAL MAP1B MAP2K2 MAP2K4 MAP2K6 MAP2K7 MAP3K1 MAP4K3 MAP7 MAP9 MAPK8 MAPKAPK5 MAPKBP1 MAPRE3 MAPT MARCKSL1 MARF1 MARVELD3 MATN2 MB21D2 MBD3 MBD6 MBNL3 MBOAT7 MBP MBTPS1 MC4R MCAT MCF2L MCM10 MCM2 MCM5 MCM6 MCM7 MCM8 MCM9 MCOLN3 MCRIP1 MCTP1 MCUB MDC1 MDGA1 MDK ME1 ME3 MEAF6 MECOM MED12 MED20 MED24 MED26 MED4 MEF2C MEF2D MEGF10 MEGF8 MELK MEPCE MEST MET METRNL METTL15 METTL21A METTL25 METTL3 METTL8 MEX3A MEX3C MEX3D MFAP2 MFSD6 MGST2 MICB MICU3 MID1 MINDY1 MINK1 MIS18A MISP3 MKI67 MKRN1 MLLT11 MLLT6 MMD MMP1 MMP11 MMP16 MMP25 MMP3 MMP7 MMS22L MND1 MNS1 MNT MOAP1 MOB2 MOB3C MOBP MON1B MORN2 MORN3 MOSPD1 MOSPD2 MPC2 MPDU1 MPHOSPH6 MPND MPP1 MPV17L MR1 MRC2 MREG MRGBP MROH8 MRPL4 MRPS22 MRPS31 MRTFA MSANTD3 MSANTD4 MSC MSH2 MSI2 MSX1 MT1F MTCL1 MTERF1 MTFP1 MTFR1 MTHFD1L MTHFSD MTM1 MTMR1 MTMR9 MTRF1L MTUS2 MUC13 MUC15 MVB12B MXD1 MXRA5 MYB MYBBP1A MYBL2 MYCN MYCT1 MYEF2 MYH10 MYH3 MYL6B MYO18A MYO1B MYO5B MYO5C MYOM2 MZT2A MZT2B N4BP1 NAA40 NADSYN1 NAF1 NAIF1 NAIP NAP1L2 NAPEPLD NARF NAT10 NAV2 NAV3 NAXD NBEA NBL1 NCALD NCAM2 NCAN NCAPD2 NCAPD3 NCAPG NCAPG2 NCAPH NCBP2AS2 NCK2 NCKAP5 NDC1 NDC80 NDNF NDRG4 NDST1 NDUFA8 NDUFA9 NDUFAF6 NDUFAF7 NDUFAF8 NDUFB1 NECTIN3 NEDD4L NEDD9 NEIL3 NEK2 NEMP1 NES NETO2 NFAM1 NFE2L3 NFKB2 NFKBID NGF NGFR NHS NHSL2 NIBAN1 NIN NINJ1 NIPA1 NIPSNAP1 NIPSNAP3A NIPSNAP3B NKD1 NKRF NKX3-1 NLGN1 NLGN3 NLN NLRC3 NMB NMT2 NNAT NOD2 NOG PABIR2 PCLAF PDK3 PIMREG POFUT3 POFUT4 POGLUT2 PPP1R3F SANBR SLC60A1 SLC67A2 SLC75A1 TAFA2 TIMCC TLNRD1 TSLIG3B
Column: 41598_2024_58065_MOESM6_ESM.xlsx-ST5_DEGs_in_vivo-Unnamed_5

Genes (587): ARK2C NOL10 NOL4L NOL6 NOTCH1 NOTCH2 NPAP1 NPAS2 NPAS3 NPDC1 NPNT NPPC NPR1 NPRL2 NPTX1 NPTX2 NPTXR NQO1 NR3C1 NR3C2 NR4A3 NR5A2 NR6A1 NRCAM NREP NRG1 NRIP1 NRIP2 NRM NRP2 NRXN1 NRXN3 NSF NSUN2 NSUN3 NSUN7 NT5C2 NT5DC2 NT5DC3 NT5E NTAN1 NTHL1 NTM NTN4 NUCKS1 NUDT6 NUDT9 NUF2 NUP155 NUP188 NUP62 NUSAP1 NUTM2D NXF3 NXNL2 NXPE3 NXT1 NXT2 OAF OARD1 OAZ2 OBSCN OCEL1 OCIAD2 OCLN ODC1 OGDHL OGFOD3 OGN OIP5 OLFM1 OLFML2A OLFML2B OR2A7 ORC1 ORC2 ORC6 OSBPL3 OTUD4 OTUD7A OVGP1 OXNAD1 P2RX2 P2RX4 P2RX5 P2RY10 PABPC1L PABPC4L PABPN1 PACRG PAF1 PAFAH1B3 PAG1 PAGE4 PAK1 PALB2 PALD1 PAMR1 PANK4 PAPOLA PAPOLG PAPSS1 PAQR3 PARD3B PARD6B PARG PARP16 PARP2 PARP3 PARP8 PATE2 PATJ PATL2 PBK PBLD PCBP4 PCCA PCDH10 PCDH12 PCDH17 PCDH19 PCDH7 PCDHAC1 PCDHB14 PCDHB2 PCDHB3 PCDHB5 PCDHB9 PCDHGA11 PCDHGA2 PCDHGA7 PCLO PCNA PCSK5 PCYT1B PDAP1 PDE10A PDE12 PDE4D PDE4DIP PDE5A PDE6G PDE7A PDE7B PDE9A PDGFB PDGFC PDGFRL PDIK1L PDLIM5 PDP2 PDSS2 PDXK PECAM1 PECR PELI3 PENK PET117 PEX1 PEX26 PFDN4 PFKFB2 PFKFB4 PFKL PFKP PFN2 PGAP2 PGAP3 PGBD5 PGGT1B PGM1 PGM2 PGR PGRMC1 PHC1 PHF19 PHF21B PHGDH PHKG1 PHLDA2 PHLPP1 PHOSPHO2 PHTF2 PIANP PIGL PIGM PIGU PIGW PIGX PIK3CA PIK3CB PIK3CD PIN4 PIP5K1B PITPNC1 PKIB PKN3 PKNOX2 PKP4 PLAG1 PLAGL2 PLAU PLCB1 PLCB2 PLCB3 PLCB4 PLCXD1 PLCXD2 PLD6 PLEK PLEKHA6 PLEKHA7 PLEKHF2 PLEKHG2 PLEKHG4B PLEKHH1 PLEKHS1 PLGRKT PLK1 PLK2 PLK4 PLPP2 PLPP7 PLPPR2 PLXNA2 PMAIP1 PMEPA1 PMF1-BGLAP PMS2 POC1A POC5 PODXL POFUT1 POLA1 POLE POLH POLR1A POLR3A POLR3E POLR3GL POLR3K POLRMT POMGNT1 POMK POP7 PORCN POSTN POU2F1 POU2F3 PPARG PPARGC1B PPAT PPCS PPEF1 PPFIBP2 PPIH PPIL1 PPM1M PPP1R14B PPP1R3F PPP1R9A PPP2R2C PPP2R3A PPP3R2 PPP4R4 PPP6R2 PRAG1 PRC1 PRCD PRDM10 PRDM11 PRDM6 PREX1 PRICKLE1 PRIM1 PRKAA2 PRKAB1 PRKAR2B PRKCD PRKCE PRKCG PRKCI PRKCZ PRKD1 PRKRIP1 PRKX PROX1 PRPF40B PRPH2 PRPS1 PRR5 PRR5L PRRG3 PRSS12 PRSS16 PRSS23 PSD PSD4 PSG9 PSIP1 PSMC1 PSMC3IP PSME4 PSPN PSTK PSTPIP2 PTAR1 PTCH1 PTCH2 PTCHD1 PTGER2 PTGER3 PTGIS PTGR2 PTH1R PTHLH PTPN14 PTPN4 PTPRB PTPRJ PTPRN2 PTRH2 PTTG1 PUS10 PUS7L PXYLP1 PYCR3 QDPR QPCT QPRT QSOX1 R3HCC1L RAB11FIP4 RAB11FIP5 RAB12 RAB15 RAB24 RAB33B RAB35 RAB38 RAB3B RAB40C RAB5B RAB6B RAB9B RABGGTA RABIF RABL3 RACGAP1 RAD23B RAD51 RAD51AP1 RAD54L RAI1 RAI14 RALGAPA2 RALGDS RALGPS2 RANBP1 RANBP17 RANBP3 RAP2B RAPGEF2 RAPGEF3 RAPGEF4 RAPGEFL1 RARG RASEF RASGRP3 RASL10B RASL12 RASSF1 RASSF2 RASSF3 RASSF7 RASSF8 RAVER2 RBAK RBBP7 RBL1 RBM12B RBM17 RBM24 RBM41 RBM43 RBM47 RBMS2 RBMS3 RBP5 RBP7 RBSN RCAN3 RCC1L RCCD1 RCSD1 RDH13 RECK RECQL4 REEP1 RELT REP15 REPIN1 REPS2 RERG RFC1 RFC2 RFC3 RFX7 RGL1 RGMB RGPD2 RGS10 RGS14 RGS3 RGS5 RHBDD1 RHNO1 RHOBTB1 RHOD RHOJ RHOT1 RIBC2 RIC1 RIC8A RIMS1 RIN3 RINL RLN2 RNASET2 RND1 RNF126 RNF130 RNF144A RNF157 RNF168 RNF180 RNF182 RNF2 RNF207 RNF212 RNF215 RNF38 RNF8 RNFT2 RNGTT RNMT RNPEP RNPS1 ROBO2 ROBO4 ROGDI ROR1 RPGR RPL39L RPN1 RPP14 RPP40 RPS6KA2 RPS6KA5 RPS6KA6 RPUSD2 RPUSD4 RRAGD RRBP1 RRM1 RRM2 RRP12 RSAD2 RSPH4A RSPH9 RSPO3 RTCA RTEL1 RTKN2 RTN4R RUNX2 RWDD3 RYR3 S100A10 S100A14 S1PR1 SALL1 SAMD15 SAMD9 SAP30L SAPCD2 SART1 SAXO2 SAYSD1 SC5D SCAMP5 SCAPER SCARA3 SCD SCD5 SCG5 SCN11A SCN2A SCN8A SCNN1A SCPEP1 SCUBE3 SDC1 SDHAF1 SDHAF3 SDK1 SDK2 SDR16C5 SDSL SEC14L2 SEC23B SEC61A1 SEC61A2 SEH1L SELENOI SEMA3A SEMA3B SEMA3C SEMA3E SEMA4G SEMA5B SEMA6A SEMA6D SENP2 SENP6 SEPHS1 SEPSECS SERP2 SERPINA1 SERPINA10 SERPINA3 SERPINA5 SERPINB9 SERTAD4 SETBP1 SETD9 SEZ6L SEZ6L2 SFI1 SFMBT1 SFR1 SFRP1 SFRP4 SFXN5 SGCG SGK3 SGO1 SGO2 SGPP1 SH2D3A SH2D3C SH2D4A SH3BGRL2 SH3BP4 SH3GLB2 SH3RF2 SHANK2 SHB SHC2 SHC4 SHCBP1 SHE SHMT1 SHROOM2 SIGMAR1 SIKE1 SIPA1L1 SIRT3 SIRT7 SIX4 SKA1 SKA2 SKA3 SKI SKIDA1 SKP2 SLA SLAMF7 SLC10A1 SLC10A4 SLC12A6 SLC12A7 SLC15A2 SLC16A2 SLC16A9 SLC17A5 SLC66A2
Column: 41598_2024_58065_MOESM6_ESM.xlsx-ST5_DEGs_in_vivo-Unnamed_6

Genes (700): AFG2A AFG2B ARHGAP42 BLTP3A CCN4 CDC50B DNAAF10 DNAI3 DNAI4 DYNLT5 GALNT17 GET1 GFUS IFT54 IFT56 MTCL2 NSD2 PACC1 PGAP4 PLA2G2C SLC18A2 SLC1A3 SLC1A4 SLC20A2 SLC22A11 SLC22A5 SLC23A2 SLC25A11 SLC25A13 SLC25A23 SLC25A29 SLC25A35 SLC25A40 SLC26A2 SLC26A6 SLC26A7 SLC27A1 SLC27A6 SLC29A1 SLC29A3 SLC29A4 SLC2A11 SLC2A13 SLC2A14 SLC2A4 SLC2A6 SLC31A1 SLC35B4 SLC35C1 SLC35D1 SLC35F2 SLC36A4 SLC37A4 SLC38A11 SLC39A8 SLC41A2 SLC44A3 SLC45A1 SLC47A1 SLC4A4 SLC5A3 SLC6A16 SLC6A20 SLC7A11 SLC7A3 SLC7A5 SLC7A7 SLCO5A1 SLF1 SLFN12 SLFN13 SLFN5 SLIRP SLIT2 SLITRK6 SLMAP SLX4IP SMAD1 SMAD3 SMAD9 SMARCB1 SMC2 SMC4 SMC6 SMCHD1 SMCO1 SMCO3 SMG7 SMIM19 SMIM20 SMIM22 SMO SMOX SMPD4 SMURF1 SMYD2 SMYD3 SMYD4 SNAP29 SNAP91 SNAPC2 SNAPC4 SNN SNPH SNRPA1 SNX30 SNX32 SOBP SOCS1 SOCS2 SOCS7 SORBS2 SORL1 SOWAHA SOWAHC SOX11 SOX12 SOX17 SOX7 SOX9 SP2 SP9 SPA17 SPAG4 SPAG5 SPAST SPATA1 SPATA13 SPATA17 SPATA18 SPC24 SPC25 SPDEF SPDYE1 SPECC1 SPEF2 SPINK1 SPINT2 SPMAP2L SPN SPON1 SPTBN2 SPTBN5 SQLE SRF SRGAP3 SRPK3 SRRD SRSF1 SRSF8 SRSF9 SSH2 SSRP1 SSTR2 SSUH2 SSX2IP ST3GAL2 ST3GAL4 ST6GAL1 ST8SIA1 ST8SIA2 STAB1 STAM STAMBPL1 STARD10 STARD4 STARD6 STARD8 STC1 STEAP1 STIL STK26 STK33 STMN1 STMN3 STN1 STOML1 STON2 STRBP STRC STRIP2 STRN4 STT3A STX11 STX18 SUGCT SUGP2 SULT1A1 SULT1C4 SUMO1 SUOX SUPT20H SUV39H2 SUZ12 SV2A SV2C SYCP2 SYDE2 SYNGR2 SYNJ2 SYNM SYPL1 SYT1 SYT11 SYT15 SYT6 SYTL2 SYTL4 SYTL5 SZRD1 SZT2 TAB2 TAC1 TACC3 TACR1 TACSTD2 TAF11 TAF1A TAF5 TAF6 TAF7L TAF9B TANC1 TANC2 TANGO2 TARBP1 TAS2R4 TAX1BP3 TBC1D14 TBC1D26 TBC1D30 TBC1D32 TBR1 TBX3 TCEAL2 TCEAL5 TCF19 TCF20 TCF21 TCF3 TCF4 TCF7 TCF7L1 TCFL5 TCHP TCIRG1 TCN2 TCOF1 TCTN1 TDO2 TDRD12 TDRP TEKT2 TENM3 TENM4 TERF2 TESK1 TESMIN TET2 TET3 TEX12 TEX264 TFAP2E TFB1M TFRC TGFB1 TGFB2 TGFBI TGFBRAP1 THAP1 THNSL1 THSD7B THUMPD2 THUMPD3 THY1 TICRR TIMELESS TIPE1 TJP3 TK1 TKFC TLCD4 TLCD4-RWDD3 TLDC2 TLE3 TLE4 TLK2 TLN2 TM4SF1 TM7SF3 TM9SF4 TMCC2 TMCC3 TMED4 TMEM100 TMEM106C TMEM108 TMEM117 TMEM119 TMEM120B TMEM129 TMEM132A TMEM140 TMEM158 TMEM164 TMEM168 TMEM170B TMEM215 TMEM217 TMEM223 TMEM231 TMEM232 TMEM245 TMEM255B TMEM35A TMEM44 TMEM51 TMEM59L TMEM60 TMEM62 TMEM67 TMEM70 TMEM87B TMEM88 TMEM8B TMEM9 TMEM91 TMEM92 TMEM97 TMEM98 TMOD1 TMPO TMPRSS2 TMPRSS3 TMPRSS4 TMSB15A TNC TNFRSF10D TNFRSF19 TNFRSF21 TNFRSF25 TNFRSF9 TNFSF10 TNFSF15 TNFSF4 TNIP1 TNK2 TNKS TNNT3 TNPO1 TNRC18 TNS3 TNXB TOP2A TOPBP1 TOR1B TOX TP53 TP53BP2 TP53TG3D TPBG TPD52 TPGS2 TPST2 TPX2 TRAF4 TRAIP TRAK1 TRANK1 TRAPPC10 TRAPPC13 TRAPPC3 TRAPPC6B TRH TRIB2 TRIM14 TRIM22 TRIM24 TRIM28 TRIM32 TRIM4 TRIM45 TRIM47 TRIM5 TRIM59 TRIM62 TRIM66 TRIM8 TRMT11 TRMT1L TROAP TRPC4AP TRPC6 TRPT1 TRPV4 TRRAP TSEN34 TSEN54 TSPAN11 TSPAN13 TSPAN17 TSPAN5 TSPAN6 TSPAN7 TSPAN8 TSPOAP1 TSTD1 TTC12 TTC13 TTC29 TTC7B TTC9C TTF2 TTK TTL TTLL5 TTR TTYH3 TUBB2B TUBG2 TUFT1 TUNAR TUSC2 TUT4 TWIST1 TWNK TWSG1 TXNRD1 TXNRD2 TYMS TYRO3 TYROBP TYSND1 TYW3 TYW5 UACA UBA5 UBA6 UBE2C UBE2G1 UBE2I UBE2O UBE2QL1 UBE2T UBE3D UBN2 UBQLN4 UBR7 UBTD2 UBXN2B UCHL1 UGT2B7 UGT8 UHRF1 UNC119 UNC79 UNC80 UPF1 UQCC2 UQCRFS1 USF2 USHBP1 USP19 USP30 USP32 USP46 USP49 USP51 USP53 UST UTP14A UTP14C UXS1 VAMP1 VANGL2 VARS1 VARS2 VASH1 VASH2 VASP VCPKMT VMAC VPS18 VPS37A VPS37B VPS8 VRK1 VSIG10L VTI1A VWC2 WASF1 WASF3 WDHD1 WDPCP WDR11 WDR18 WDR37 WDR53 WDR59 WDR74 WDR76 WFDC1 WFDC2 WIZ WLS WNK2 WNK3 WNT11 WNT16 WNT3 WNT5A WRNIP1 WWC1 WWP1 XPNPEP3 XPO6 XRCC2 XXYLT1 YEATS2 YES1 YIPF2 YIPF3 YIPF6 YTHDC2 ZBED3 ZBTB14 ZBTB17 ZBTB35 ZBTB40 ZBTB45 ZBTB48 ZBTB49 ZBTB8B ZC3H12B ZC3H12D ZC3H3 ZCCHC12 ZCCHC9 ZCRB1 ZDBF2 ZDHHC13 ZDHHC15 ZDHHC18 ZDHHC2 ZDHHC7 ZDHHC9 ZFAND4 ZFP1 ZFP14 ZFP3 ZFP30 ZFP37 ZFP62 ZFPM1 ZFYVE19 ZGLP1 ZGRF1 ZKSCAN2 ZKSCAN4 ZKSCAN7 ZMAT3 ZMAT4 ZMYM1 ZMYM2 ZMYM3 ZMYND10 ZNF100 ZNF106 ZNF117 ZNF132 ZNF14 ZNF154 ZNF16 ZNF165 ZNF180 ZNF184 ZNF185 ZNF215 ZNF219 ZNF22 ZNF234 ZNF236 ZNF24 ZNF248 ZNF254 ZNF257 ZNF260 ZNF263 ZNF267 ZNF275 ZNF276 ZNF277 ZNF286A ZNF300 ZNF319 ZNF324 ZNF334 ZNF33B ZNF347 ZNF362 ZNF365 ZNF367 ZNF385D ZNF394 ZNF404 ZNF407 ZNF41 ZNF420 ZNF423 ZNF426 ZNF43 ZNF432 ZNF439 ZNF445 ZNF461 ZNF462 ZNF469 ZNF471 ZNF484 ZNF492 ZNF496 ZNF511 ZNF512B ZNF514 ZNF517 ZNF518B ZNF525 ZNF527 ZNF528 ZNF529 ZNF552 ZNF569 ZNF57 ZNF571 ZNF580 ZNF583 ZNF587B ZNF597 ZNF605 ZNF606 ZNF613 ZNF616 ZNF619 ZNF624 ZNF626 ZNF639 ZNF641 ZNF667 ZNF669 ZNF689 ZNF69 ZNF699 ZNF700 ZNF703 ZNF704 ZNF708 ZNF710 ZNF726 ZNF730 ZNF736 ZNF737 ZNF738 ZNF740 ZNF747 ZNF763 ZNF765 ZNF770 ZNF772 ZNF776 ZNF780B ZNF786 ZNF787 ZNF790 ZNF792 ZNF799 ZNF8 ZNF813 ZNF835 ZNF841 ZNF844 ZNF85 ZNF850 ZNF860 ZNF891 ZNF91 ZNF92 ZNRF1 ZNRF2 ZNRF3 ZP1 ZRANB3 ZSCAN2 ZSCAN29 ZSCAN31 ZSCAN5A ZSWIM1 ZWINT ZXDA ZXDB ZZEF1
Column: 41598_2024_58065_MOESM6_ESM.xlsx-ST5_DEGs_in_vivo-Unnamed_7

Genes (175): ABCA1 ABCC9 ACER3 ACSL4 ADARB1 ADCY1 AKR1C2 ANG ANPEP ARSG ATP8B4 AVPI1 BDKRB2 BMPER C1R C1RL C1S C3 CAST CCDC69 CCDC71L CCL8 CD248 CDYL2 CFD CHI3L1 CHRD CHST7 CLDN23 COL23A1 CREM CRISPLD2 CRTC3 CSF3R CTSL DCN DHRS3 DLL1 DMXL2 DPP4 DUSP1 ECE1 EDEM2 EDNRB ENPEP ENPP1 EPB41L3 EVA1C FAM20A FAM89A FCER1G FERMT1 FGF10 FGF7 FOXO1 FST FXYD5 GABRE GALNT15 GBA1 GLB1 GLUL GPM6B GPX3 HDAC4 HLA-F HSD11B1 HSPA2 HTRA3 IGFBP1 IGFBP2 IL15 IL19 IL1A IL24 IL33R IL6 KCNJ8 KCNK3 KCTD7 KIF5A KLHL13 KREMEN1 LAMA2 LBP LCP1 LEFTY2 LGMN LXN LYPD3 MAOA MAOB MAP3K5 MAPK10 MAPK13 MASP1 MCC MEDAG MEIS1 MFSD12 MFSD2A MGST1 MLPH MOB3B MYOCD NFIL3 NID2 NOX4 NR4A1 OSGIN2 OSMR P4HA3 PARM1 PC PDGFRA PHLDB2 PLTP PNP PPARGC1A PRDM8 PRL PROCR PRRX2 PTPRU PWWP3B RADIL RAMP3 RARRES1 RDH10 REN RETREG1 RGS2 RIN2 RIPOR3 RNASE4 RXFP1 S100A3 S100A4 SCARA5 SELENBP1 SERPINF1 SH2D1A SH2D2A SH3PXD2B SHC3 SIK1 SLC10A6 SLC25A19 SLC35G2 SLC46A3 SLC7A8 SMIM3 SNAP25 SNCA SOD2 SPTSSA ST3GAL1 STAR TENT5A TFPI TFPI2 THEMIS2 THSD7A TIMP3 TLE2 TMEM132B TMEM154 TMEM176A TMEM37 TPCN1 TRPC4 TYMP VWA1 WIPI1 ZDHHC14
Column: 41598_2024_58065_MOESM8_ESM.xlsx-ST7_common_genes-Supplementary_Table_S7_Common_DEGs_between_in_vitro_and_in_vivo_decidualization

Genes (209): ABCA1 ABCC3 ABCC9 ABI3BP ACER3 ACSL4 ADAMTS5 ADAMTS8 ADARB1 ADCY1 ADH1B AKR1C2 ALOX5AP ANG ANPEP APOC1 APOD APOE ARSG AVPI1 BATF2 BDKRB2 BMPER BTBD3 C1R C1RL C1S C1orf21 C3 CAST CCDC69 CCDC71L CCL8 CD248 CES1 CFD CHEK2 CHI3L2 CHRD CHST7 CILP CISH CLDN23 CNR1 COL23A1 CREM CRISPLD2 CRTC3 CTSB CTSL DCN DHRS3 DKK1 DUSP1 ECE1 EDEM2 EDNRB ENPP1 EOGT EPB41L3 EPYC EVA1C FAM20A FAM89A FKBP5 FOXO1 FXYD5 GABRE GALNT15 GBA1 GFPT2 GLB1 GLUL GNG4 GPR155 GPX3 H2BC11 HAND2 HDAC4 HFE HLA-E HLA-F HSD11B1 HSD17B6 HSPA2 HTRA3 IFI35 IGF2 IGFBP1 IL15 IL19 IL1A IL24 IL33R INSR IP6K3 IRS2 KCNJ8 KCNK3 KCTD7 KIAA0408 KIF5A KLHL13 KREMEN1 LAMA2 LBP LCP1 LEFTY2 LGMN LYPD3 MAMLD1 MAOA MAOB MAP3K5 MAPK10 MAPK13 MASP1 MCC MEDAG MEIS1 MFSD2A MGST1 MLPH MOB3B MYOCD NDP NDRG1 NFIL3 NID2 NIPAL2 NKAIN1 NNMT NOX4 NPR3 NR4A1 OSGIN2 OSMR P2RY1 P4HA3 PARM1 PC PDGFRA PLAGL1 PLCL1 PNP PPARGC1A PRL PRLR PROCR PRRG4 PRRX2 PTPRU PWWP3B RADIL RAMP3 RARRES1 RDH10 REN RETREG1 RGS2 RIN2 RNASE4 S100A3 S100A4 SCARA5 SELENBP1 SERPING1 SGCB SGTB SH2D1A SH2D2A SHC3 SIK1 SLC10A6 SLC25A19 SLC35G2 SLC37A3 SLC7A8 SNAP25 SNCA SOD2 SPTSSA SQOR ST3GAL1 STAR TENT5A TFPI TFPI2 TGM2 THSD7A TIMP3 TLE2 TMEM132B TMEM154 TMEM37 TMEM45A TMT1A TPCN1 TRMT44 TRPC4 TUBA4A TYMP ULK4 VWA1 WIPI1 ZBTB16 ZDHHC14 ZEB1 ZFP92
Column: 41598_2024_58065_MOESM8_ESM.xlsx-ST7_common_genes-Unnamed_1

Genes (123): ACOT4 ADAM23 ADCY1 ADH1B ADH1C ALDH1A3 ANG ANTXR2 AOX1 APOC1 APOD APOE AVPR1A BCL2L2-PABPN1 C1orf21 C7 CCDC68 CD1D CD226 CDKL1 CFD CHST7 CILP CLDN23 CLEC3B CLTRN CNR1 CRISPLD2 CTSB DKK1 DPP4 DTNA EFHC2 ENOX1 ENPP1 EVA1C FBLN2 FBXO32 FGF12 FKBP5 FOXO1 GALNT15 GCNT1 GLB1L2 GLUL GPM6B GPRIN3 GPX3 GRIA1 HAND2 HIF3A HPSE HS6ST3 HSD11B1 IGFBP1 IGFBP2 IL33R INSR IP6K3 IRS2 ITPR1 KCNK3 KCP KDR KLHL13 LAMA2 LGI4 LMO3 MAOA MAOB MGST1 MOB3B MYO16 MYOCD NAALAD2 NDP NFIL3 NLGN4X NPR3 OSR2 P2RY1 P2RY14 PALMD PAPLN PARM1 PDZRN3 PIK3IP1 PIK3R1 PLA2G7 PLCL1 PLIN2 PMP22 PPARGC1A PRL PWWP3B RAMP3 RETREG1 RGS2 RPL36A-HNRNPH2 S100A4 SCARA5 SH2D2A SHISAL1 SLC2A8 SLC7A8 SNCA SOD2 SPTSSA STEAP4 STON1 TENT5A TFPI THSD7A TIMP3 TIMP4 TMEM132B TMEM37 TMT1A TOX2 TSC22D3 ULK4 ZBTB16 ZFP92
Column: 41598_2024_58065_MOESM8_ESM.xlsx-ST7_common_genes-Unnamed_2

Genes (129): ACER3 ADAM23 ADCY1 ADH1B ADH1C ALDH1A3 ANG ANTXR2 AOX1 APOD APOE AVPR1A BCL2L2-PABPN1 C1orf21 C7 CCDC68 CD1D CD226 CDKL1 CFD CHST7 CILP CLEC3B CLTRN CNR1 CRISPLD2 CTSB DKK1 DPP4 DTNA EFHC2 ENOX1 ENPP1 EVA1C FAM174B FBLN2 FBXO32 FGF12 FKBP5 FOXO1 GALNT15 GCNT1 GLB1L2 GLUL GPM6B GPRIN3 GPX3 GRIA1 HAND2 HIF3A HPSE HS6ST3 HSD11B1 HTRA3 IGFBP1 IGFBP2 IL33R INSR IP6K3 IRS2 ITPR1 KALRN KCP KDR KLHL13 LAMA2 LCP1 LMO3 MAOA MAOB MGST1 MITF MOB3B MYOCD NAALAD2 NDP NFIL3 NLGN4X NPR3 OSR2 P2RY1 P2RY14 PALMD PAPLN PARM1 PDZRN3 PIK3IP1 PIK3R1 PLA2G7 PLCL1 PLCXD3 PLIN2 PMP22 PPARGC1A PRDM8 PRL PRPS2 PRRG4 PWWP3B RAMP3 RETREG1 RGS2 RSPO1 S100A4 SCARA5 SH2D2A SHISAL1 SLC2A8 SLC7A8 SLITRK4 SNCA SPTSSA ST6GALNAC2 STEAP4 STON1 TENT5A TFPI THSD7A TIMP3 TIMP4 TMEM132B TMEM37 TMT1A TOX2 TSC22D3 ULK4 ZBTB16 ZEB1 ZFP92
Column: 41598_2024_58065_MOESM8_ESM.xlsx-ST7_common_genes-Unnamed_3

Genes (380): ABRACL ACOT7 ADAM12 ADAMTS16 AFAP1L2 AFF3 AJUBA AKAP5 ALDH1B1 AMOTL2 ANK2 ANKRD1 ANLN APOBEC3B ARHGAP11A ARHGAP18 ARHGAP19 ARHGAP26 ARHGAP42 ARL15 ARL4C ARL9 ASB3 ASF1B ASPM ATAD5 ATP1B1 AURKA AURKB B3GALNT1 B3GALT1 BAIAP2L1 BEND6 BIRC5 BLM BMP3 BMP6 BOK BRCA1 BRIP1 BUB1 BUB1B C1QTNF7 C5 CADM1 CAMK4 CCDC74A CCDC74B CCNA1 CCNA2 CCNB1 CCNB2 CCND1 CCNE2 CD200 CDC20 CDC25C CDC42EP1 CDC42EP3 CDC6 CDCA2 CDCA5 CDCA7 CDCA8 CDH10 CDH2 CDH4 CDK1 CDK6 CDKN3 CEBPG CENPE CENPF CENPH CENPI CENPK CENPL CENPM CENPU CEP55 CEP78 CERKL CHAF1A CHAF1B CHN1 CHTF18 CIP2A CKAP2 CKAP2L CLMB CLSPN CMBL CNTN1 COL11A1 COL12A1 CREB3L1 CSRP2 CST1 CUEDC1 CYP2U1 CYTH3 DACT3 DBP DEPDC1 DEPDC1B DIAPH3 DISP2 DLGAP5 DPF3 DPYSL3 DSCC1 DSP DTL DUSP5 DYRK2 E2F2 E2F7 EFNB1 EGLN3 EPHA5 ERCC2 ERCC6L ESCO2 EVA1A EZH2 F2RL1 FAM111B FANCD2 FANCI FARP1 FBF1 FGF1 FHDC1 FHL3 FIGNL1 FLNC FLRT3 FLT1 FOXM1 FRAS1 FRMD4A FUT8 FZD7 GAB1 GAL3ST4 GALNT17 GBP4 GINS2 GLI1 GPC4 GPT2 GTSE1 GYPC H3C10 HAS2 HCN1 HELLS HIC1 HJURP HMCN1 HMGB2 HMGN2 HMMR HOXA13 HOXD9 IFIT1 IGDCC4 IGFBP5 IL32 INA INHBA IQGAP3 IRAG1 ISLR2 ITGA11 ITGA6 ITGA8 KBTBD11 KCNMB4 KIF11 KIF13B KIF14 KIF15 KIF18A KIF18B KIF20A KIF20B KIF22 KIF23 KIF2C KIF4A KIT KLF5 KLHDC9 KLHL35 KRT17 KRT19 LBH LFNG LIG1 LOXL2 LRRC1 LRRC17 LYRM1 MAD2L1 MAP1B MB21D2 MCM10 MCM2 MCM5 ME3 MELK MET MID1 MIPEP MKI67 MMP11 MMP16 MND1 MNS1 MSC MSH2 MXRA5 MYBL2 MYH10 MYO6 MYOF NAV2 NAV3 NCAPH NDC80 NEIL3 NEK2 NES NGF NHSL2 NIBAN1 NMT2 NOTCH1 NREP NRP2 NRXN3 NTM NUF2 NUSAP1 ODAD2 OLFM1 OR2A7 ORC1 ORC6 PABPC4L PAG1 PAK1 PARD3B PCLAF PDE5A PDGFB PDLIM5 PER3 PFKP PHGDH PIMREG PKNOX2 PLEKHA6 PLEKHF2 PLK1 PLK4 POC1A POSTN PPIH PRAG1 PRC1 PREX2 PRICKLE1 PRR5 PRR5L PRSS23 PTTG1 RAB3B RACGAP1 RAD51 RAD51AP1 RAD54L RAPGEF3 RASGRP3 RASSF2 RECK RECQL4 RFC3 RGMB RGS9 RHOBTB1 RNASEH2A ROR1 RPP40 RRM2 RTN4R S100A10 SAPCD2 SCN2A SCUBE3 SEMA3C SEMA6D SERTAD4 SFRP4 SGCG SH3BP4 SH3RF2 SHCBP1 SHROOM2 SKA1 SKA3 SKP2 SLC12A7 SLC1A4 SLC20A2 SLC2A11 SLC4A4 SLC7A3 SLC7A5 SMC4 SPAG5 SPC24 SPC25 SPIN4 STARD8 STIL SUGCT SYDE2 SYTL2 SYTL5 TACC3 TACSTD2 TAFA2 TCF19 TES TET3 TK1 TLE4 TMEM88 TMPO TNC TNFRSF12A TNFRSF19 TNFSF4 TOP2A TPX2 TRAIP TRAK1 TRANK1 TRIB2 TRIM22 TRIM45 TROAP TTK TUBB2B TUFT1 TYMS UBE2C UBL3 UHRF1 USP1 USP53 VASP VRK1 WFDC1 WNT11 XRCC2 YEATS4 ZBED3 ZNF185 ZNF365 ZNF367 ZNF608 ZNF703 ZNF704 ZNF85 ZNF93 ZWILCH ZWINT
Column: 41598_2024_58065_MOESM8_ESM.xlsx-ST7_common_genes-Unnamed_5

Paper: PMC10987566 (part 3 of 4)
